Gene lists read by software from the paper's tables and supplementary files (Rummagene). Names were converted to human gene symbols, whatever the organism studied; row order is not kept.

Genes (62): FABP7, NNAT, SPINK4, PSG5, FER1L6, ITLN1, PSCA, TFAP2B, CDHR2, MUC2, CPB1, UPK1B, PSG4, S100A7, CHGA, CDHR5, DKK4, TAC1, KRT14, COL2A1, PI3, VGLL2, TM4SF20, OLFM4, SYT4, MYO1A, AFP, WFDC12, KRT20, NSG2, MUC17, TFF1, DSG3, BHMT, CELF3, CALB1, UGT3A1, CYP2A6, VTN, MUCL3, APOA1, SCG2, G6PC1, A2ML1, NTSR1, B3GALT5, TM4SF5, CEL, INSM1, PSG3, MSTN, ARL14, EPS8L3, GRM4, WFDC5, REG4, CHRNB2, SST, CGB5, HEPACAM2, TFF2, NPY
Column: 41598_2023_30765_MOESM2_ESM.xlsx-LUAD_DEA-Gene
Caption: differential expression analysis of MYO1E expression high vs low in LUAD and LUSC (Fig. **2**)  Supplementary Table 2

Genes (31): PAEP, TRH, VTN, CALCA, SLC14A1, BPIFB2, AMBP, ATP4B, KRT81, TPH1, GHRH, DDC, DEFA5, SCGN, LVRN, CYP1A1, ASCL1, PRAP1, DKK4, AHSG, ZPLD1, SLC35D3, NOTUM, CHRNA6, CYP2B6, CHGA, OTP, NPY, APOA2, CGA, APOA1
Column: 41598_2023_30765_MOESM2_ESM.xlsx-LUSC_DEA-Unnamed_0
Caption: differential expression analysis of MYO1E expression high vs low in LUAD and LUSC (Fig. **2**)  Supplementary Table 2

Genes (36): MYO1A, TM4SF5, DKK4, NTSR1, APOA1, VGLL2, SPINK4, VTN, AFP, ARL14, MUC17, CGB5, UPK1B, KRT20, TFF2, A2ML1, G6PC1, CDHR5, B3GALT5, PSG4, MUC2, FER1L6, TFF1, EPS8L3, PSCA, CDHR2, DSG3, S100A7, PSG5, OLFM4, MUCL3, KRT14, TM4SF20, REG4, PI3, PSG3
Column: 41598_2023_30765_MOESM2_ESM.xlsx-VENN_Upregulated-LUAD_Up
Caption: differential expression analysis of MYO1E expression high vs low in LUAD and LUSC (Fig. **2**)  Supplementary Table 2

Genes (6): KRT81, PAEP, ATP4B, BPIFB2, CHRNA6, CYP1A1
Column: 41598_2023_30765_MOESM2_ESM.xlsx-VENN_Upregulated-LUSC_down; 41598_2023_30765_MOESM2_ESM.xlsx-VENN_ALL-LUSC_up
Caption: differential expression analysis of MYO1E expression high vs low in LUAD and LUSC (Fig. **2**)  Supplementary Table 2

Genes (24): MSTN, INSM1, NSG2, GRM4, BHMT, UGT3A1, CELF3, CEL, FABP7, SYT4, CYP2A6, NNAT, WFDC5, SST, SCG2, TFAP2B, COL2A1, WFDC12, CPB1, CHRNB2, ITLN1, HEPACAM2, TAC1, CALB1
Column: 41598_2023_30765_MOESM2_ESM.xlsx-VENN_Downregulated-LUAD_down; 41598_2023_30765_MOESM2_ESM.xlsx-VENN_ALL-LUAD_down
Caption: differential expression analysis of MYO1E expression high vs low in LUAD and LUSC (Fig. **2**)  Supplementary Table 2

Genes (23): AMBP, LVRN, DKK4, SCGN, CYP2B6, GHRH, OTP, APOA1, VTN, NOTUM, PRAP1, TPH1, CGA, SLC14A1, SLC35D3, ASCL1, CALCA, DDC, ZPLD1, APOA2, DEFA5, TRH, AHSG
Column: 41598_2023_30765_MOESM2_ESM.xlsx-VENN_Downregulated-LUSC_down
Caption: differential expression analysis of MYO1E expression high vs low in LUAD and LUSC (Fig. **2**)  Supplementary Table 2

Genes (33): CDHR2, SPINK4, EPS8L3, MYO1A, TM4SF5, PSG4, REG4, ARL14, AFP, TM4SF20, CGB5, MUC2, G6PC1, PSCA, PSG3, DSG3, S100A7, TFF2, KRT14, FER1L6, VGLL2, OLFM4, MUCL3, UPK1B, NTSR1, PI3, CDHR5, B3GALT5, KRT20, MUC17, PSG5, A2ML1, TFF1
Column: 41598_2023_30765_MOESM2_ESM.xlsx-VENN_ALL-LUAD_up
Caption: differential expression analysis of MYO1E expression high vs low in LUAD and LUSC (Fig. **2**)  Supplementary Table 2

Genes (20): NOTUM, TPH1, APOA2, CGA, PRAP1, SCGN, OTP, SLC14A1, DDC, CYP2B6, SLC35D3, TRH, CALCA, AMBP, AHSG, ASCL1, GHRH, DEFA5, ZPLD1, LVRN
Column: 41598_2023_30765_MOESM2_ESM.xlsx-VENN_ALL-LUSC_down
Caption: differential expression analysis of MYO1E expression high vs low in LUAD and LUSC (Fig. **2**)  Supplementary Table 2

Paper: PMC10011530
